Paper: PMC5675891
Source: Rummagene, which extracts columns of genes from supplementary tables. Genes are given as human symbols even where the study used another organism, and not in the table's order.

Column: fpls-08-01850.nxml--Moss_strain
Caption: Table **1**  Plasmid loss experimentC1C2C3C4C5C6C7C8L17L18L19L27L28L38L48L58P5Wt
Genes (10): C2 C3 C4A C5 C6 C7 RPL18 RPL27 RPL28 RPL38
